Paper: PMC10104878 (part 26 of 99)
Source: Rummagene, which extracts columns of genes from supplementary tables. Genes are given as human symbols even where the study used another organism, and not in the table's order.

Column: 41419_2023_5788_MOESM3_ESM.txt--Unnamed_101
Caption: on five independent GBM expression datasets for all the human TFs [33] (Supplementary Table **S2**)  Supplementary Table S2
Genes (899): ACBD4 ELANE NR2C2AP COX6B2 AGPAT1 ZC3HC1 TLN2 KDM4A MAP3K8 ZNF417 FOXA2 EDN2 TXNDC16 ZNF577 SRSF12 FANCM ZNF599 ZNF524 CDC25A ZNF440 H2AP ZNF91 ANP32A RALGPS2 ASB5 MS4A2 CALCB ANXA4 PNMA1 UNC93A IDUA PAAF1 AMN EGFL8 PLXNB1 THOC2 KATNA1 CRYAA IRF2BP1 DCTN4 WRNIP1 ERF WASF2 GPR27 ZNF800 CSNK1D ZBTB37 TPCN2 RNF19B HOXB8 TMEFF2 CELA2B KANSL1L SUPT5H TCF15 B3GALT5 CRHR2 JAK3 PAF1 SLC39A6 SAMSN1 AMY2B GDF2 NOS1 SETDB1 CD8B DCTN1 FOXC2 MYO1C TLR7 CPSF3 ZFP36L2 SAE1 RAD51AP1 UBP1 AP3D1 RND1 ZNF132 HABP4 KHDRBS1 SH2B1 ZBTB34 GPR50 CRTAC1 NMI ACAP2 GADD45G FABP6 ST6GALNAC2 PHOSPHO1 CAMSAP1 PDK4 CEP250 ZNF543 NUDT7 SYDE1 CHGB CYP46A1 CPN2 ELK4 MYOG RNF113A ADGRA3 CHST9 ZAN CUX2 KLHL7 RNF39 ESAM MET NR3C1 LSM8 THRA ZNF529 SLC22A23 F3 SLC1A3 NFIC PSTK NSMCE4A TOX4 PRAMEF8 TAF1B STAG2 PKD1 TUBD1 NUP43 ATP1B2 KDM2A FASTKD5 ARL6IP1 HHLA1 GRB14 AVP LDB3 ZNF425 MRPL37 SNORC KCNH8 SCRT1 LRCH4 EBI3 ASGR2 BTBD2 IL5 TXNDC5 TERF2 TFAM VGLL3 SLC38A10 PRPF40A PCDHB11 PPY LIX1 PHF2 ERBIN C11orf16 ZNF100 LRRC45 ATAT1 NID2 GABRA5 KTI12 BUB1 ZNF396 STK4 S100PBP STARD6 NUB1 OSTF1 RDH10 PDCD7 RCL1 AFF1 ASPHD1 GNRH2 KCNH4 MGA ZNF415 CDIP1 MGAT4A UBE2L6 SEMA6A VPS26B ZNF688 ANKS3 TMCO2 RBMX2 FGF16 PIGX CACUL1 AFF3 KIAA1191 WDFY3 CADM4 ALDH9A1 FAM162A SLAMF7 TMPO PPP2R5D OPRL1 TTI2 HIC2 ZNF207 ZNF623 IFI27 CAMTA1 SOX6 HCAR1 ZNF439 PLEC NXNL1 ZNF711 ZNF25 CDK6 NEUROD1 GPATCH1 RHBG PCSK2 RANGRF ANKHD1 SLC27A3 IGF2BP3 DCUN1D1 SOX18 SLC66A3 FEV ZKSCAN3 LY75 PLK4 ZNF17 CDKN2AIP TCF7L2 ZKSCAN5 FUT2 RAB3GAP1 MAPRE3 HOXB1 KDELR3 FOXH1 ZFP14 THADA ZNF682 TPMT DCST2 ADAMTS19 RIPPLY2 P2RX4 HIPK3 PNPLA2 ATG12 FOXD3 HERC5 GDAP1L1 INHBC GJA8 ORM1 KLK2 FAT2 MCCC2 BTBD3 GADD45GIP1 CTCF RNF135 MED1 DMXL1 KRT7 PGBD1 AWAT1 DOCK7 STK36 SPATA32 GNAO1 CACNG1 MAT1A PPP1R21 TCF12 ANKRD17 ZNF281 NCR2 CCDC22 UBE4A RELA HARS1 GPR156 GATA1 THOC1 CEBPG MMRN2 EFNB2 CBLN1 KLHL3 GRK4 FBXO46 IL24 ZFX PDX1 MED13 ETV7 HMG20A IL10RA ZNF710 HOXC5 GCM1 FGA NAP1L3 ARHGAP18 ZNF43 UBE2O LYST P2RX1 MPHOSPH10 ZNF317 PLCB4 CARD14 CTDP1 ZNF701 RASL10B ELF4 ASAP3 ZC3H3 COL4A2 SLC25A29 HNF1B USP8 HELZ E4F1 DET1 RNF111 CHRM4 NR2F1 FKBP14 DLGAP4 IL17RA PGBD4 DNASE1L2 NUP205 FAM53C PLSCR3 TLE5 RBAK CPD GPX5 IRF3 CRLF2 SEMA4C MYBPC3 CPLX1 ZNF346 CACNB1 STAU1 ZNF627 LAMA4 AP4S1 MATN1 ISL2 DGCR8 SHC1 GABPA YTHDF1 BTRC RMI1 PROZ TAGLN3 GRB10 IL36R ENTPD8 GABRR1 SMARCC1 DLC1 CDK3 FBXO5 SASS6 SACM1L TTC22 CNTROB RIOK1 TBX1 CEP89 ENG MPG ZNF133 HNF4A PHF21B LRRC28 UACA TSR3 VCPIP1 SYNE2 IGF2R ATN1 PHF20L1 GCN1 DDR1 TMCC2 ZFP36L1 PPP2R1A GANAB SRP68 AQP2 BIRC7 COX6B1 EIF2S1 OSBP2 CCDC70 FSTL1 RAI2 SUGCT SPDEF ZNF428 RHOH ILDR1 SLC26A1 SRPK3 CSF3R ZNF3 PA2G4 GJA10 RBMXL2 SMC4 PILRB PRDM1 OR1J4 KCND3 WDR82 LDAF1 MMP20 MAB21L4 TCTN3 ULK3 PRTG GAB1 PASK C5orf22 CCL24 FOLR1 CSMD3 GABRQ OTUD7B CYP2F1 CHML TREML2 LMTK3 PXN DIS3L GRIN2B PHYHIPL BPTF ADAM30 ACOT8 IMPA2 C2CD4B ILF3 ADGRG1 ROBO2 STOX2 RANBP10 RABGAP1 CLDND1 BTAF1 GABARAP OR52A1 CLDN7 ADRA2C COPB1 SHC2 MMP11 SOX9 NDOR1 ANG FARSB WBP11 SPAM1 PLEKHA1 TMEM266 GPR45 CHRNA2 EFHC1 HDAC11 TTC39A C17orf100 ACAA1 LRRC3 LTN1 SLTM TADA1 USP34 GSTA4 HAND1 ZNF345 CEBPB CAMP CPLX2 ARAP2 CSPG4 DIO3 TRAK1 E2F4 MAG DAB1 FXYD2 CEBPZ SLC27A5 AKAP8L ZRANB1 TPSG1 ZNF287 GPX8 RLF CENPC ZNF384 AFAP1L1 HJURP RABL6 PINK1 ORC6 TXNDC15 GTPBP8 LHX1 B4GALNT3 DLL1 ANGEL2 ZNF324 SUPT16H ICOSLG SNRNP35 P2RX2 UBE3B SMCHD1 ANXA2 CPLANE2 KHDRBS3 USP19 GSDMB ADAP1 MSANTD2 INO80B NDUFAF7 PIWIL1 TCIRG1 CHSY1 UCP1 ZNF148 SAPCD2 HSD17B2 NCOA3 PRDM2 PDPK1 SLC26A9 TRPM2 TINCR HEPACAM ZBTB39 PYGL WASF3 TMPRSS5 ZNF670 F11R ATP2A3 ERC1 IBTK ALOX12B CRISP3 GRM2 MOB4 ROCK2 HLX CBX4 H2BC3 ZNF507 POLR2E METTL16 CD164 ZFPM1 SUOX CDHR5 FGFBP1 ZNF253 EPS15L1 TOP6BL DGKQ PRDX6 WDR4 NR2C2 ASXL1 SMIM7 MAP4K2 KLK11 SDF2 NKRF BLOC1S2 PPM1E HPX ZBTB35 CDC37 ZNF300 CD1E TBL1XR1 SPAG4 HEMK1 KANSL1 BCAN WDR3 A4GNT CCDC60 CRX C11orf24 STPG4 PYDC1 SWAP70 TSC22D1 SEZ6L RNF19A FBXL16 PFAS TCF4 ZNF160 TM4SF18 PLAUR NAALADL2 TUT4 RBBP6 TNC ARFRP1 BRD3 HSP90B1 RNASE11 GABRP RPS20 PDE5A CHST11 ASF1A SOX4 GCNT2 DHX38 KIF3A MXRA5 HOXC9 PLD2 RAVER2 TAF1C TNFRSF9 LCAT DPY30 SERPINE1 ELOA2 NLRP7 STXBP5L FXYD6 ZMIZ1 TIMM44 OR1D2 PHLPP2 BRCC3 KATNBL1 CDON ZNF473 C1orf162 EXOSC2 SSX3 CLDN18 LUM C2CD3 PDE2A CCT8 POU3F2 FGF21 SP4 SPN ACAP1 ASPM UTP11 KLHL23 FAM43A ZNF768 G6PD CRCP WDR1 MMD2 SYNCRIP PNPLA6 PKP3 RETN FAM222B MESP2 NUP107 C3orf70 CYP27B1 PLA2G1B ARHGAP28 INTS2 IL6R SF3A2 SSTR5 NR1I2 OFD1 BRD7 SIX2 BORCS6 DNASE1L3 SAC3D1 CLASP1 BBC3 STARD9 SAR1B SLC35F3 EHD2 NOD1 ZNF574 MRTFA KRT38 ZNF606 ZNF202 NOL4 WLS BCL7A SF1 UNC45A BET1L NAB1 CDCA7L SIX5 POLB MED12 RBM6 SLC7A6OS DOK3 TRIM24 SLC5A2 PABIR2 ZNF451 DOC2B MUC7 UPP2 PDK3 FLNA DUSP12 ARPC2 SARM1 CMA1 TMEM106A NAIF1 TEAD1 KLC3 XPO1 ZNF624 ZBED3 IQCC SMARCA5 DDIAS LIPA COL5A1 TM4SF4 NUDT9 CCP110 PIH1D1 ASNSD1 HOXA6 GIMAP8 ABCB8 SMARCA4 ZNF343 PCDHA10 ZNF74 MYO19 LARS2 SPAG6 NOTCH2 ZNF426 ZIC1 ZNF485 FAF2 CLIC1 FZD9 ABCG5 ALG12 TBCC ZHX3 MCHR1 KRIT1 MON2 HCFC2 CALM2 CMTM5 FAM107A L2HGDH RNF43 GTF3C1 FCGRT CEACAM4 HIF3A RAP2B ZNF189 ACTL8 SERPINB13 RPL3L AGO3 FRMPD3 SEC23B HEPH GPR39 DHODH MTX3 SUN5 TOB2 C1R S1PR2 KDELR1 KIF1B CACNA1I RASL11B B3GNT3 NR4A1 HLA-DMA ZNF197 ARFIP2 ATXN7 CEACAM1 MISO1 MTUS1 DUSP9 MEN1 TEX44 INTS8 TNIP2 F13A1 ITGAV KYAT1 CHERP ZNF136 ARMCX4 LDLR PTPA TRIM33 APOA4 CCDC184 IK DLG4 RPS6KA2 CEACAM21 TMEM109 NFIB GP1BA TIMELESS C1orf159 IRX5 PRELID3B PEX10 CEL SERBP1 INKA2 ACIN1 MS4A3 PARP10 TADA2A SULT1C4 MARCKS RPS9 MEX3A CSNK1G1 POMT2 TMEM60 INAVA CHMP5 SLC25A42 CROCC HMGN5 FSCN2 MRGPRF GNB1 LILRB4 PAFAH1B3 DDX42 POLR3D CRLF1 GADD45B CKAP5 CNOT2 DERL2 PPRC1 FRMD1 NONO MTPAP ADRB2 HSPA13 ALDH3A2 CCL17 NBPF3 GATAD1 INSM2 TNFRSF19 NRXN1 EIF2B4 TBXT SLC29A2 ARPC5 PODXL2 ALOX5 TXNDC12

Column: 41419_2023_5788_MOESM3_ESM.txt--Unnamed_102
Caption: on five independent GBM expression datasets for all the human TFs [33] (Supplementary Table **S2**)  Supplementary Table S2
Genes (900): PPARA NFATC4 JAKMIP3 NPFF CDK10 H2AZ2 ARHGEF11 SSTR4 GJC2 TRIM36 SP100 FZD9 ZNF668 MAGEA8 NPC2 CCDC9 VMAC CHMP7 RAB27B DIMT1 NIBAN2 HPN CDC5L MCUB NSF TSPAN1 CNGA3 ZNF544 TRIM14 GFER DOK6 GM2A PAK4 CDC42BPB WDR20 HBEGF RHOD PRSS36 STAR OR5A1 ZNF124 ZNF177 CLPX USB1 KRTAP5-9 LIPT1 STRADB ZNF530 MRPS30 STK39 ZSCAN16 SKP1 SPN ZNF320 LRRC37B BRD10 MTSS1 MYCBP ERO1A KRT222 GEMIN4 ZNF211 ZMYM4 ZNF311 R3HDM4 NDC1 EP400 MYBL2 MSX2 ZMAT1 ZNF397 ZC3HAV1 TRPV3 SPRY4 ZNF577 ERC1 UBXN1 EYA4 TBCC HEATR6 SF3B3 ZNF292 DKKL1 INPP1 BFSP1 PRSS53 GPR75 OXSM ZC3H4 TAF4 OSTM1 SOX4 ADNP TREX2 IL15 PLXNB1 TRIM10 ZNF20 CEACAM7 ILF2 ITPRIPL2 RBIS BCO1 NAPA PGBD1 WASF3 CYP4F22 USP31 ZNF44 ZNF234 KLHL23 ADAMTS7 EMILIN1 NEMF PGC ZNF227 NIPSNAP3B SLC17A4 ZNF84 ELOA2 ISOC2 PIGA EXOC3 BUB1B ABRAXAS1 CYP2R1 ZNF385A TCF12 LALBA ADAM12 PPP2R2A SOX12 IFNW1 MIPEP CYBA SF3A1 SORBS3 MYEOV DCAF7 FKTN PTPN11 FUT7 RPS11 SPPL2B CILP2 PSD4 TFEC FANCF GRB10 ACRV1 KCNE4 ATAD3B MMP9 C2orf68 ZNF142 GPX2 TP73 PCM1 KATNA1 AMER2 KAT2A ILF3 SERPINB9 ERCC3 ZNF34 KIF12 TIMM13 CETN3 ISG20 PIGR DDX31 MFSD1 AGAP2 TOP1 DRAXIN ZNF441 DDC AADAT USP1 POGLUT3 PDE1B METTL23 PDE2A DEFB118 GUCY2F TBX5 SAXO1 RTN4RL2 FBXW7 PRCC ZNF628 MOG TAGLN2 TSNARE1 GNG4 ADAM11 RNFT2 MYL9 TP53BP2 LST1 S1PR4 DCPS THOP1 NR2F6 FES UTP18 GANAB CABP2 RBM4 PSG4 MED19 DPP8 MEGF8 HLA-DMB PRPF39 COG2 CIDEA GHSR UHMK1 CEP85 HSD3B2 TMEM165 TMEM186 GPHB5 CEBPZ CTDNEP1 ETV6 ITGB8 MYO9B ZCCHC14 SCAMP1 RAB11FIP3 EDNRB PCGF2 MINK1 GJA10 TNIK ZNF484 ZNF607 PAF1 MYL11 EIF5B MYT1L IRF2BP1 CDK2 IFRD1 CLEC4M ZNF609 GUCA1B XRN1 ZNF510 WDR1 KRT83 SPOCK1 BORCS6 SH3GLB1 INCENP CELSR3 TMEM121B LEF1 EIF4G3 AAMP IL6ST PABPC4L TP53 CRB2 FUT3 DLGAP5 CDKN2C PIDD1 GUCY1A2 ZSCAN2 ZNF608 PHF19 VSIG4 CRYGD KDM4B C18orf54 RBM12 KBTBD7 COMTD1 RYBP ZSCAN32 CEP15 TADA3 SACK1E SMAD5 CNOT6 CARD8 PSME4 ARTN PRIMPOL TTLL7 TSC22D1 SETD4 TCF21 ZNF677 SFTPB HNRNPH3 IFNL2 NCALD SLC35E4 NRAP LIX1 PSD3 IDI1 TMEM63A SAMD4B TPR CCND2 ZBTB47 APPL1 PRPSAP2 TMEM39A ANXA1 GAB4 ALG12 RAB31 TRMT61A RGMA ZFYVE9 BTNL2 OR1S2 HK2 SLC24A3 IBA57 GABRQ CD7 CTH ZNF300 NXPH4 AGAP1 HR DCAF1 GPR52 POFUT2 CAMSAP1 KCNH7 TUBA3C CSMD3 XXYLT1 PATZ1 OSBPL9 NFXL1 MBL2 FGF2 FGF18 PTPN21 PIP5K1A NAA35 NDUFS4 QPRT POLR3B ORC2 ZNF37A SLC25A53 CSMD1 FGF22 CCDC172 CRYBG3 LCT ZNF335 ALKBH2 RFTN1 VPS72 WNT10B ASAP1 FGFBP1 MAD2L1 CRX ZC3H7B ZNF239 PIP5K1C ARPC1B TMED10 ALDH18A1 GSTA4 ZNF480 H2BC5 MYH4 GKAP1 HLA-DOB CDX1 MTNR1B MROH8 SSBP2 CARD14 CD79A ABTB3 HMGCL HOXB8 TFE3 DLG2 CCL21 SMAD4 S100A14 EID2B MRPL3 MEX3C MBD2 MROH7 ZXDB TRIM49 MIB1 CELF3 SMAD6 CHN2 CYP26A1 PRG2 CHCHD10 LETMD1 CDC25C VAX2 ERCC8 MYO3A TIGD1 ABCF1 DAB2IP CBX1 SH2D3C NUDT16L1 MLC1 SEC23IP PPIP5K2 CNPPD1 MAPKAP1 PRODH2 OTP B3GNT3 TBX6 MAP7D2 INSL3 MICB TMEM200B THAP3 TJP1 THAP7 USP33 SKIC2 SOX1 POU3F4 TAF1A ITFG2 CEACAM3 PHACTR4 AATF DLG3 CCR5 CCDC28B GRID2 EML1 TMEM178A ZNF513 TMEM92 DRP2 NAA38 CHUK JRK DDA1 MBD1 IFITM3 CD40LG TCL1A IDUA KLK13 TDRP WDR17 NMI CLEC16A PTBP3 NES GPBP1 GIGYF2 CBARP DCUN1D1 AGFG1 HOXA3 JUN C6orf136 THRA CPEB3 RPRD1B RAPGEF1 NCR2 TMPRSS2 EFR3A GAPDHS ZNF280C CPN1 SCARF2 F11 IRF2 MEDAG COL18A1 GIPR KIAA0930 SMARCA5 ALOX12B ZNF418 PTPN4 CFAP410 DCAF10 GOLIM4 ADCY7 RAB40B ANKFN1 IL13RA1 CDKL5 CNGB1 ZNF567 SLC25A29 HES5 NUP37 ANKRD60 HMGCR LRRFIP1 OXER1 ZIK1 FSTL3 CRYBB3 SWT1 BLTP3B CRTAC1 PKNOX1 CREBBP ZNF800 ZNF575 GPC6 HMGXB4 STIM1 NCR3 SEMA6A ATG5 ZKSCAN3 CEP95 SAT1 ZNF714 NFE2 PSTPIP2 MBNL1 KCNG3 CLN5 CHD1 ZHX1 HLTF EEF1D ZNF787 BCL2L10 VARS1 RBM15 LCLAT1 ZKSCAN7 NKAIN1 TTLL3 PRLR PPIL3 FRS3 SUSD4 TPPP2 SMIM3 CNOT3 FAM124B MANEAL NCOA7 GPR55 CRYAA RNF123 SH2B3 PLXNA3 ERLIN2 NOTCH1 PRELID2 PCBP2 PPP5C BOD1L1 KATNIP ESCO1 LAMA3 KCNK7 ABCE1 CHRM5 TNFAIP1 HDAC4 GLI3 UBC FANCA ZUP1 MTNAP1 ZNF285 ZNF263 USPL1 NARS2 HOXD13 ARMH4 EIF2B5 ZNF419 PPP1R16B HYCC2 IL22 HAUS8 SMPDL3B ZNF696 SLC5A11 OVOL1 ZNRF3 ATP5PD GTF3C1 C4orf46 NPBWR1 AGO2 EVX1 CEP104 ENPP2 FCER2 ZNF24 DDX27 CLDN4 TJP3 KRABD4 RFPL3 OLFM3 CYP17A1 TGFBI PDCD1 RAB3IL1 GIMAP7 ADGRG1 SLC39A6 SH2D3A MSH4 FGB CD74 AARSD1 USP14 WASL SP2 RAD51D MTPAP TCOF1 DMAC2 WNT9B MEOX2 EXOSC10 ELN SLURP1 NAT10 TMPRSS6 UTP23 ATP2B3 OSBP2 DAZAP1 YTHDF2 CEBPG C2CD2L POU4F2 UPF2 ABCB11 PHF20 L3MBTL1 GLMP PRICKLE3 MYOC GMEB2 NR0B1 GJA9 KAT7 TUBGCP2 ACTL10 SETD5 ZNF202 CLSPN PARD3 SPMIP4 SARM1 SEL1L ANKRD22 CA6 SMCHD1 RARS2 ERG28 MKRN3 SERPINH1 ASIP ZEB1 RSF1 ZNF573 PPP1R14B ARHGEF26 MKRN2 SPMIP8 APOL3 COL5A2 DLX4 SRSF2 SP4 OR52A1 DKK4 ARPC4 ZNF721 ANKIB1 PRDM10 GPX5 MOB3A GPSM3 FNBP4 APOC3 CHRNB2 PPP1R3D IMPA2 SPATA33 EIF4E2 RPL27A RAB3GAP1 MYOM3 FAH TCF3 TTC33 PDCD4 SPC24 KCNJ5 PHF3 LRRC41 DCTN3 GPN1 RPRD2 TMEM74 HTR3A ZNF18 PGLYRP4 DACT3 TMEM138 ADRA2B LILRA2 PAK3 LRRC23 ESYT2 RHAG ANGPT4 ARHGAP5 ZBTB1 NCLN ZNF660 SPP2 TSGA13 SS18L1 CCSER2 UNC5CL IGFBP3 CRP RAP2A RBM26 ATP2A2 GABRR2 SEC14L1 SPAM1 SAMD9L AP5Z1 PACS1 MAJIN HLA-E RHBG ZNF14 ZBTB49 NPFFR2 SQOR ZNF165 GTF3C3 TSEN34 CIMAP1A PCF11 FAM120A MYBBP1A TTC5 CBL TPSD1 AMPD1 PMEL FSTL1 SALL2 GORASP2 JUND TYK2 KIF2C CABIN1 DXO SCG3 GDF2 LAMB1 MGAT5 DGLUCY ZNF420 CRYGC HDAC6 TRIM9 TGFBR1 PRPF38A ULK1 FLT3 MTIF2 NARF KANSL1L U2SURP SLC38A5 ATXN3L AREL1 TMF1 RO60 MED13 SLC27A5 CASR CYP2A6 ADGRG3 PFKP RGMB CTSW FRRS1L NKAPD1 CRHBP EMD FBXL16 NRG2 DAB1 TMED8 ZFP14 ZBTB34 MRPL28 MAP4K5 TRIM33 ATP5F1D RFC1 LPAR6 PLEKHG1 PLEC HCN4 PTGER2 ARMC5 PCDHGA7 CTSG ZNF684 PRKCZ PGLYRP2 COPZ2 ZNF592 SCRIB PDXDC1 TMEM74B IRF3 CHRNB3 TFCP2 ODF1 SECISBP2 FAM107A XPO1 ZMYND11 IPO8 ZNF383 TIA1 GPATCH4 NOL8 POLD4 TGM2 SSX5 NSMF PNPLA6 YEATS2 ENTPD2 KCTD2 PRRT1 APOC4 TENT4A DRD2 ALCAM HHLA1 NOVA1 ACIN1 CPLX2 ADM2 HOXC13 DEK GP2 MAPKAPK2 IFNG ZNF175 CRIM1 ATP6V0A4 MAML1 SCN1B TAGAP KIF18A ZC3H3 PITX3 FBN3 LIMCH1 KANSL1 MAPKBP1 ZNF442 TMEM184A PODXL PODXL2 PXDC1

Column: 41419_2023_5788_MOESM3_ESM.txt--Unnamed_103
Caption: on five independent GBM expression datasets for all the human TFs [33] (Supplementary Table **S2**)  Supplementary Table S2
Genes (896): EZR NIPSNAP2 CXCR5 MSRB2 RAB23 VPS37D INTS6 FGB SYCN TSPAN6 PTPRS CDKN2D DYNC1LI2 LAMC1 OLFML2B OMD ACSBG1 ACSBG2 ZFP3 TAF8 ADGRG3 TEX44 PON2 GJA8 NR2C2AP LCE1B PACC1 BTNL3 PIK3IP1 TMEM109 LSM1 CBY1 C16orf46 MCFD2 PHF20L1 GIMAP1 TOPBP1 GPRASP3 DOK4 OPA3 LPIN3 DLX6 RFX7 EVPL CHRND GSPT2 CALHM6 PRP4K RO60 INPPL1 SEC24B ASMT G2E3 NRAP NR2E3 FGF4 DDAH1 REL CDKL3 H4C13 TCP11 SOBP DPPA4 TNXB SH2B1 ZBTB41 SLC16A7 ZNF331 CHMP2B SCRN1 CLIC1 SOX8 SPPL2C PMEPA1 YIF1B CHD4 ADRA2B ZNF227 ATP7A MICA NHLH1 ODF4 MRPL53 RFTN1 POLI NAGPA ADCK5 PPFIBP1 MMP11 CYP46A1 SPIN3 MEF2B STMN4 ZNF34 CD93 WDR36 ERC1 NFKBIE ALDH4A1 ZKSCAN3 DTD2 MLLT1 CNTNAP5 BTAF1 GFRA4 APPL2 RDH10 ACTR3 NUDT10 MSLN PTGER2 TOPORS PRSS1 C16orf78 ZNF512 B3GNT7 SLC25A24 MISP LGR5 CRYGA ACTL7A ANK2 SMAD3 TXLNA PARL CST11 DDRGK1 ZKSCAN5 YAP1 NOC2L BOD1L1 GPBAR1 HNRNPD IFT25 ACAD8 ASB14 ADRA1A DYNC2LI1 KDM1B NCR1 SPC24 NCOA3 NSUN6 EID2B FAF1 ZC3H13 NOS1 EMP3 TSPYL2 OSBP POLR2I PAK3 C5AR1 ERAP1 TULP1 ZNF57 DDA1 ANXA9 CST8 GSK3A SMURF2 POP4 SNAPC4 ADM ZNF483 TEX13B KCTD12 ZNF326 ZNF43 BABAM2 ARPP19 DUSP3 EFCC1 UBE2M GFOD2 GHRHR ARRB2 DNAAF1 SARM1 MRAP2 KCNB2 BLZF1 UNC93B1 TNIK AGAP3 AMN ACTL6B IMPG1 MUC3B ISLR RCE1 GIN1 PSD2 RFX3 ZYG11B ANXA11 NKIRAS2 OR1C1 KANSL1 ZNF830 MEX3C EPO TAF5 RTN3 AIMP1 SUN5 ABCF3 DKK4 IFNAR1 SLC22A15 PROM2 TET2 THYN1 PRB4 IL15 ZBTB9 UBE2D2 TANK FNBP4 KDM4C DNAJC4 FAT1 DLX4 PTCRA ZNF107 SYDE1 GNRH2 CSF2 NLRP9 AP2B1 TTC3 SSUH2 CFAP410 BROX CLU ZMYND11 CRIM1 NPAS3 DICER1 COPB1 CRB1 ABCC1 APCS TRIM27 PER2 CHRD ADO GRM7 YEATS4 PLAU ZNF776 CSH1 STK38 ZNF420 ANGEL2 CTBP1 MXRA7 CALCR SALL3 OSBPL7 ZNF140 HNF1B GIMAP6 DGCR6L FAM13C PAX4 PPP3CC COL1A1 KLHL7 MYL2 MORC3 CDH16 ADPRH RAD51B PFKL NNMT ZC3H7B PCLAF TSPYL4 PIGW SDF2L1 SNX20 C1RL STRIP1 GAS2L2 SENP6 ALCAM SOX11 ATAT1 ALKBH8 UHRF2 IFNW1 PKN2 SLC12A3 TTC19 ATP6V1G1 ELOVL6 APBA3 INTS6L FERMT1 DLK2 ZCCHC13 CYP24A1 CD70 CRIP1 MBOAT7 ITGB6 CWF19L1 FUS INTS2 GATA2 INS GGN CETP CDX4 WDR90 TRIM28 MTR EZH2 HOXA5 ZNF141 CHERP FAM133A PEX1 TIGD3 SF3A2 IL18 DMAC2L PSPC1 DCLRE1C HSPA13 ZNF709 MOXD1 ABHD2 CHIC2 GRB7 SCRT1 ELFN2 PHGDH DDOST VCF1 ZNF20 KCNK2 OR2H2 INPP5J KRT15 PLAGL2 LUM FAXDC2 ATP5PD CRYGN EZH1 GNAI2 DRD5 MARS2 LMAN1L HEATR5B LEMD3 LRRC8A ZNF667 GTF3C1 DDX3X MEST ZNF680 KCTD20 TMEFF2 MAN2B1 VEZF1 SPACA3 VGLL3 ZNF573 PGK1 FTSJ3 DPH5 TAOK2 UBE2G2 FABP7 TMCO4 TFAP2C MNMIP1 CPN2 PURA ZNF75A KLF10 SCRT2 ZNF444 IGHMBP2 KLHL36 SYNPR POU3F3 ADAMTS15 ARPC1A CBX2 RENBP TK1 ZNF627 SPTLC2 KLHDC2 RAB5B ATP2C2 CXXC4 DUSP12 TTLL10 ANKFN1 ZNF461 NALF2 OR8D1 SMUG1 KDM4B KCNH4 SIM2 PLXNA1 ICAM1 AFAP1L2 ZNF565 ZNF221 AEBP1 SLC25A41 SYT5 OSBPL11 TJAP1 CTAG2 CDH15 SLC18A1 RMND5A ANKRD1 PRKACA CPZ TRIM33 MTIF2 SLC31A2 ZYX PGBD2 DOT1L UBOX5 PQBP1 DRG2 PRSS21 SLC9A8 IQCC NREP MFF ZNF623 KBTBD12 LHX6 SPRYD7 GAPVD1 OR4D2 SHROOM3 CARD8 TTC6 HMGCS2 PPIL2 ZNF875 ZBTB6 SLC12A5 DEPDC1B PRKCQ C6orf89 GPR83 CDA SIGLEC11 HMGN4 ZNF112 CMKLR1 OR1D2 TSPAN10 SLA2 TIE1 CEBPE CXCL10 MAML1 MAB21L1 CNNM4 NABP1 PAK2 SBF2 SLC13A2 GNB1 ZFHX2 MAOB LAT2 PRRC2A ZNF564 ZKSCAN7 TXNRD2 CDC42EP2 CHST4 CHTOP RPAIN FLRT2 CCDC59 EXOSC10 KLK13 ZNF500 AHSG TCF4 POLB NEB ZNF606 RBM17 DDX39A TRMT61A GHSR GPR19 SUPT16H TNFRSF13C GPR17 IL6ST VARS2 PTK7 CAPN1 KIF21A SIN3B CAPNS1 DLG5 SOX12 GLP2R FOXC2 UCK1 TNPO2 BCL2L11 ERF KATNB1 LYPLA2 HK2 ZNF25 SRR XDH MGAT4B LRATD2 CMPK1 ASAP3 PRIMPOL CADM4 ZFP37 KNL1 TONSL AGRN FANCC CHI3L1 UBE2O KIR2DS4 LTN1 CYP4X1 CHD1 ARPC1B SF3B2 CNTLN ZNF548 APOL5 RBL2 NOP53 RFT1 COMMD8 TSN USP33 GPR55 ADAP1 FSCB NKX1-1 CORO1C MLF1 KCTD15 ZNF615 MGAT2 RNF139 RARA ZNF528 N4BP2 PDIA5 CDK9 NTF3 CCL16 OR5I1 HMGCS1 ZNF85 FOXN1 ZNF30 ABCB6 BLTP1 ZNF525 SLC35E4 PNCK GIMAP5 DCSTAMP RPLP2 DMRTA2 MYH1 GNAT1 INKA2 ANKHD1 ADRA2A ARHGAP45 HHLA1 ATN1 DIP2A NRP1 EDDM3A CACNA1B CCIN RGPD4 LIMS1 SCN3B TLX1 CACNA1E TOX YIPF5 GRIK5 ANAPC7 LILRB2 LY6E FABP2 FERMT2 DIPK2A HNRNPA3 FBXO28 SCOC FBLN7 CCR7 E2F2 B4GALNT3 BCAS3 CDK13 PRR14 NEU3 TFAM NAA16 SIM1 RARG FRYL SMG1 GPD2 ATAD2B LARS1 ZDHHC18 ZNF527 CSTF2 POGLUT3 TRIM31 GBP3 TP53INP1 TRIM10 TOP2A C18orf54 HECW1 FAM110B GPR173 EPB41L2 TXNDC9 ZNF773 SLC26A1 CHML DET1 SEMA5A FMO4 OR5F1 TNS1 CRYBB3 LUC7L2 DDX10 RPN1 SNX31 NOTCH1 PCSK5 FGF11 TMEM161A C1QTNF2 RTL9 ARL2BP FGF19 NANOGP8 TBXT CASP3 LAD1 SP3 BRWD1 ZNF778 ERH KIF12 TCF21 NPTXR FAM114A1 DLGAP5 DAGLB LTA NMBR FXYD3 PARP2 E2F4 USP47 POLE MARK4 SEC61G SPDYE1 BRMS1L MAN2B2 FCER2 CDC37 RNF208 SP140L HCN4 OGDH XRCC1 TNC KDM6A KANK2 RACK1 SCML2 MEX3A ZNF704 HOMER2 MAP3K12 SHC2 SUPT7L SCAI TELO2 BRICD5 BPTF NAIF1 PAX3 SUFU GRM2 WNK1 ZFYVE16 RIOK2 PLAGL1 ATAD3C KLK5 ADAM30 GABRR2 ZNF784 EDA CABIN1 ZNF10 NT5C3A MAP3K1 GRIN2D DCAF12L1 CLC CAPRIN1 STARD5 NRSN2 MYL10 RSAD1 FXYD2 MBL2 UQCRC2 EBAG9 SGSM2 KDELR1 BRF1 ZNF100 ADH7 TMEM259 PPP2R2B MSN RUFY3 LYST UBA7 ZBTB34 RNF40 EDN2 BLK DNMT1 DOP1A CCNJ NUP85 CERT1 CCDC85B LMAN1 DDR1 TCF3 TCF7L1 CEP128 ADAMTS5 BRWD3 MAOA SNAPC3 WDR17 FAM163A ZFAND2B PRDM4 LUC7L3 RPS16 ZFAND3 NISCH HRG MACF1 PTCD3 POR TSNAXIP1 SPRR1A SMCR8 IGF2BP3 TSTD2 SH3D19 MS4A1 BAIAP3 IRX5 METAP1 ZNF670 FUT7 LRRC20 ZZEF1 SLC7A2 GAK GPATCH4 TIGD7 PDE7B KHSRP NSF TOR4A PCGF3 SULT2A1 TTC36 FATE1 RAB11FIP3 SPINK5 TCF12 CHRNA2 TCTN3 YJU2B QTRT2 COX6B2 RAB27A SDHAF4 ZNF501 TACR1 SSX3 SDK1 CMTM6 DEFA6 LAS1L CHMP2A TARS3 SMAD4 HRC SDF4 WHRN SACS BIRC3 INTS4 HOXA9 DNASE2 FGFR2 ZNF607 PAPPA2 TRAPPC12 SMPD4 ZNF491 DTNB ADRB3 SAFB2 METTL16 STAC3 C10orf67 YBX1 DIABLO DNM1 PRSS8 ZMYM4 NLE1 FN1 PLAC8 ZSCAN26 HOXA2 ARMC6 LYL1 GML MAFK KIFBP ZNF236 RERE SPIN1 DMBT1 HAUS1 RIPPLY2 PURG SYT9 TJP3 ASPG PLIN4 MCM2 CYP27A1 CHRNA3 DAG1 COLGALT1 CACNG4 IL24 GOLGA2 RFXAP TESMIN LINGO1 CDKN3 ARCN1

Column: 41419_2023_5788_MOESM3_ESM.txt--Unnamed_104
Caption: on five independent GBM expression datasets for all the human TFs [33] (Supplementary Table **S2**)  Supplementary Table S2
Genes (870): RPL3L GNB3 LAMC2 KLK13 ARFGAP1 PARP14 PSPC1 NMRK1 TMEM131L H2AX MTMR9 ZDHHC17 CDC16 ABCA1 TJP3 DKKL1 OTUD7A MYNN YBEY CDH15 DDX3Y EARS2 OR51A7 MORC2 SCAMP4 AGER HIPK1 ATXN7 ST6GAL1 TNFRSF12A TSLIG3A HMGXB4 ELN CARD19 ELANE DNAJC16 LHX1 CD160 SSU72 OR2H2 FKBP8 CHRM4 TIMM44 TMEM8B CYP3A7 CHAD WDR27 DPY19L4 POLR2J NFIX ALDH6A1 LRRN4 SH3GL2 ZNF875 CST6 CLOCK ITGAM HOXD4 ENAM NCR2 PRR3 CCDC61 BMP10 ZDBF2 ATP6V0A1 NLRP3 WASF3 MNX1 SLC11A2 E2F4 PSCA CCNP VGLL4 H4C8 PAX7 TMEM109 GINS2 DNAH3 CTSS TNIK ZNF527 EFNA2 ESRRB ADRB3 TMEM190 CUL3 ELP1 GAB1 NHERF4 KLHL42 MIB1 SAYSD1 TRMT6 SUPT16H ERN1 PDHA1 IQGAP1 PTH2 ILF3 MYO5B FYCO1 CLCA1 ZSWIM8 AOAH OARD1 MCM6 TMEM147 ALG13 ZCCHC14 CPSF1 FGD1 RC3H1 HNF4A EIF1 IGSF9B ZSCAN10 GLDC NOTCH4 FAM117B GRINA ARHGAP35 RASL10A MSN EML4 HOXB1 HPS4 PRKCH SNRNP35 ZNF254 DNASE1 REG1A MBD2 TSR1 TAS2R10 KDM3A BBX ZNF138 ATRX SLC30A5 ADNP ZNF142 PURG PLAGL2 HIGD1A AGL XKR6 STMN4 RNF213 DPP4 ZNF540 KRT34 SOX15 NAB2 ZNF572 ALG9 STK11IP FCN1 DAGLA ATP6V0C NUP62 NPTXR ZNF250 ZNF8 PHYKPL MTPAP SLC30A8 MGP TIMM13 STAG1 CHRNA4 LRIG2 LGTN NPY2R CDH16 MAST1 YTHDF1 C22orf23 ZNF569 NFYB VPS37C SLC32A1 CXCL17 FGFR4 LRRC42 ZKSCAN8 CENPB IMP4 C1orf52 JADE1 PFN1 NCKAP1L KLHL2 ESYT1 PIK3R3 PRX ALDH3A2 ZFP36L1 TRIM21 RAPGEF6 REG1B ACKR5 EIF4E2 TACSTD2 DENND5A HOMER2 SLTM DNAJC28 RUFY1 RAD54B NRXN3 TMPO SLC22A9 CHEK1 CCNK CCDC87 ZNF763 SLC1A3 CAMLG GLO1 ADAM30 ADAMTS12 SEC61A2 CACUL1 SH2B2 AMER1 IKZF1 PRKDC GUCA2B CD46 ZZEF1 UBA2 UBE2K CHMP5 MRPS31 SLITRK1 COX8A KLK2 ALMS1 SERPINI1 CYP2A7 ATP2B1 TTF1 CCL1 SP110 DOCK3 SRGAP1 FSCN2 RIMBP2 CASKIN2 MUC16 PHF3 OSBPL9 SOX21 HOXC13 LUZP4 WDR17 CASP8AP2 MRPS5 CBARP ZNF660 RYK ZNF57 NTF3 PWWP2A XPA NAA10 PRSS50 LYPD1 NMBR TPP2 ERCC6 CTBP2 TBX4 SYNE2 CBLN1 TAAR2 ZNF85 ZBTB35 CRTC2 CXCR5 ANGPT4 COL19A1 ZNF16 HIRA SBK1 NRG1 OR52B4 CCDC186 LRRC1 MZF1 INSL3 B4GALT7 IZUMO4 CASKIN1 CDK16 OR7A5 NCF4 TMEM139 SIPA1L2 GTF2E2 CACNG5 RRAGD DNMT3A PSG4 GHRH GAREM1 AHSG IL17A CEACAM3 ZNF558 ZNF337 RIN1 DYRK1A NASP LOXL1 MEIS2 NPEPL1 CRLF3 EID2B CEBPB ZNF320 DCAF7 PAX1 MYBBP1A AVPR1B SURF1 PLAUR ZNF629 KLK10 CRNKL1 HSD3B2 LARP4B METTL8 PTX3 CELA3A OR5I1 TBCD ZNF566 ZC3H10 FGF18 ATOH7 CHD3 DLX4 ARFGEF3 ZNF398 LAPTM5 ABCA4 BBS10 CCDC116 TTC28 CAPN7 TAF5L MED12L FBLN2 GSE1 ZNF559 ACTMAP SZT2 KIAA1614 UBN2 URI1 C4BPB IPO4 RALGPS1 PTPN21 CCT6B ZNF627 SIM2 TES SPDEF SPRN PCGF2 TRIM9 SFXN2 VSIG4 NAV1 DIDO1 SLC12A3 RECK CLEC4E ACTN1 EPHA7 ZNF189 CDSN ARID1A CSF2 ESRRA GEM ST8SIA2 PHF23 PTK6 METTL2A ZNF23 POU6F1 DGKQ DACT1 IRX1 MRPL30 PPP6R1 U2SURP BRPF1 OR4N5 CPVL PANX2 POGLUT3 PRR15L PSENEN TAF8 PDZK1IP1 CCL11 XPO6 ZNF442 TAF5 LSM14A WNT3 CHRDL2 GPR52 ARNT TMEM134 CCDC85B TNIP1 AREL1 GP1BA NCR1 CPSF6 NMUR1 ANKHD1 LRATD2 ARHGAP45 DLG5 PALM ACTL6A SLC30A7 SYNPO MFSD8 HAUS8 RNF138 ACTN4 QNG1 FHOD3 EIF3B GJA9 TTC14 FGF21 CRIPTO MEF2D NR1D2 SAT2 CACNA1E ADAMTS6 SNRPN XRCC5 ADRM1 NKX2-1 TBC1D22B FAM186B GPR176 OXER1 MAGEH1 GOLGB1 B4GALNT3 SBNO2 MSMB SCAP DMD HCN4 ZNF215 ABHD6 OXT IRF1 LRRFIP1 CD300LB UBAP2 COLGALT1 TEKTL1 RUFY2 UBN1 VWA7 EGLN2 TRAPPC13 XBP1 EXOSC7 TOR3A CDK6 SRC KLHL35 RELCH OPHN1 SAMD4B DENND5B DOCK2 INTS4 CDYL2 NEURL3 KIF3A APOL5 CDKL5 DSEL CSN3 CIDEC ANKRD24 ARMCX4 ZNF529 BCL2A1 KIAA1586 FBXO42 FN1 DAAM1 APC2 CRYGC MATN1 ZNF776 FOXQ1 CDCA7 RBBP8 IER2 LPAR1 PTGR1 CDH4 MLC1 NPHP1 B3GNT6 CACNA1F ALPI ZFP36L2 BBLN HIP1 STK36 TOP2A NOAZFP FOXF2 SEC13 YTHDC1 NRM RAB11B SNAPC4 OR51M1 RBM33 FBXO2 SERPINB2 SARM1 AQP2 EIF2B2 SYNPR SF3B6 SETBP1 SBF1 MORN1 SPOP CHN1 SRRM4 DNALI1 ECI1 ITPKC VGLL3 HPS6 EMSY HAUS5 ZNF285 SMR3B BSG MPHOSPH9 ZIK1 TUBGCP6 RASSF7 TNNC2 TAB3 ZNF248 LEMD2 KDM7A SPMIP5 CLEC5A SLC19A1 SPRTN IRF2 TRERF1 LAMC1 GDF2 DNA2 TRPM1 RNF2 IFI30 GATA1 WDHD1 JAK3 ZNF599 MYL11 SHC1 CASK ST3GAL5 CLPTM1 TSPAN5 CHRNB3 DHX16 DISP3 HMBOX1 COL5A2 AFG2B ZC3H8 PCOLCE CXCR3 MYT1 RIMOC1 HSPA6 FCAR RAB3B GLYAT SLC22A24 CSAD FAM120A SYNRG KCNIP3 LARS1 IKBKB LAMB1 AMZ1 PAGE5 SYT17 POFUT1 CFL1 YBX2 GTF2A1 H1-1 ZFP42 TCF12 CPLX2 CD109 ELOF1 PDK2 ZNF155 PIGR TMEM39B ZBED4 NAA40 MLF1 GPR135 ACAA1 PRPF31 PNISR ASCC2 ZNF764 RUNDC3B MYOF PAX4 BCS1L TTK ASIC1 TMEM158 PYCR1 REST TRMT1 CPM TRAPPC2L CR2 LGALS3 RTN4IP1 SLC50A1 ZNF423 AGFG1 NEK6 CARD14 DGUOK ESS2 PRXL2C IMMP1L PRSS22 CCDC198 GIPR ZBTB18 MSH6 CCDC8 SPIRE2 CBR4 CEBPE STAB1 ZNF408 BCAM FSAF1 RAB38 PLCXD3 TOM1L2 LMTK3 C2orf68 ZBTB34 KITLG CHRAC1 IL36A HNRNPUL2 ARB2A ZNF83 ZFAT KREMEN2 SRPK1 IPCEF1 SENP6 MBOAT7 LATS1 ZNF594 TTYH1 KDM6A SNX10 PDCD7 TRIM3 MAPK8IP3 PIK3C2B MEOX2 KIFC2 MMP28 IVL CGGBP1 DOK6 MRPL57 GSK3B ERBB4 SEC31A ZFC3H1 SGMS1 TRIM62 PPP2R5E TCERG1 HDGFL3 HAND1 TLR2 C2orf42 ZNF10 PIGA MPO MYL7 ADGRG3 SMAD5 RTL10 ZNF585A CTNNA3 MTCH2 TP53RK B3GNT7 GABPA ANAPC4 CASP10 PPP1R13L PCK2 ZMAT2 CEP68 CD79A SYT9 TIPIN FGFR1 AMH TP53BP2 GLRX3 RPP14 METTL4 RBMS1 STAG2 TOMM70 PNKP UTS2R BRINP2 COL3A1 TFR2 INPP5K GGA2 CALML5 SLC9A2 GABRG2 PLEKHO2 MTR RAB32 ZNF653 GSK3A RACK1 MACO1 TWNK PRPF6 CELA2A RTL5 MKS1 RIC8B KIF15 CFAP100 FOXN1 MEFV NFKBID MED12 NUP160 ZNF30 ACVR2A ZNF561 DMPK CCNE2 WDR81 TYW2 TMEM151A ZNF260 RO60 GATM DAZAP1 REV1 TNS1 SGF29 TMEM37 ONECUT2 MROH7 TBKBP1 LIN9 CIB3 COL20A1 ZNF286A CBX4 FYB1 CCKAR ZC3H4 CXCR4 BABAM2 MCM7 RNF146 ZNF684 ZNF202 ZNF41 SMNDC1 NOP53 MTA2 PHOX2A SYCP1 ZNF114 DDAH2 HMGCS2 LTO1 SLC31A1 PHF21A FTCD ZSCAN16 RLF NSMAF CLDN6 ATP9B RNH1 ACSS3 NSUN6 DPH6 FSTL4 TACC3 SNAPC3 SMCR8 ESRP2 ZNF45 AIP PODXL2 STIP1 FIBIN TBX6 ACTR2 MFNG CBX5 FKBP1B PPDPF MAP7D1 NDUFAF5 AP3M1 TMEM131 MTFR1 RUNDC3A NR5A1 BRD4 NTRK3 PLCG1 BEND6 CELA2B ZNF146 ARGLU1

Column: 41419_2023_5788_MOESM3_ESM.txt--Unnamed_105
Caption: on five independent GBM expression datasets for all the human TFs [33] (Supplementary Table **S2**)  Supplementary Table S2
Genes (885): OR2L13 GABPA ARHGEF26 MTF2 PRKAR2A ATP7B SAMD4B PAX8 CD14 CPNE8 LAMB1 ZNF407 ZNF711 SLC22A2 ZFP30 LRATD2 TMEM43 TAS2R14 OR10J1 ZNF445 PAGE1 FAM13C DNMT1 SALL1 GJC2 ZBED5 PLXNB1 GIMAP8 SANBR CACNA1B NR3C2 TPCN1 CFTR PGAP1 CDV3 LYRM4 HOXB6 DNAJB9 MKI67 STRN4 AQP8 NNMT TNK2 NME6 TTK S100A6 CXCL17 CENPK MLANA WHAMM CD80 POU6F1 HCFC1 PHACTR3 SLC34A1 BCOR TARDBP MALSU1 VEGFA NFIA CFAP74 PGC TCF12 GK2 RBBP5 TREH OPLAH H2AP FAM131B HSF2BP CYP27B1 NAA25 NOTCH3 IQGAP2 LENG8 CBLN4 ADM2 PRTFDC1 CPSF3 ATP12A RSF1 KIF1A MAPKAPK2 ATRX HSPA8 HNRNPA1 HYLS1 ZC4H2 TMEM9 ZNF3 DCP1A TRIM17 MEPCE ZNF771 TEX10 PADI1 EPHA6 IL5RA OSBPL11 TRIT1 FOXG1 TRAM1 TRIM23 STK36 PHKA1 TMED4 CEACAM21 PAH ZNF449 PDS5A CENPA SCN3A HMBOX1 RALGPS1 RUNDC3A SREK1IP1 ZNF543 SCN10A YBX3 ELF2 MCAM VHL MEIS3 NUCB2 PKP1 ESYT2 ZUP1 SYNPO TTLL12 ZNF133 B3GALT1 SYNCRIP CRYGD TRAIP MLKL BCL10 REV1 ZNF28 CCND1 ENC1 PLP2 ZCCHC7 HOXB1 ZMYND11 GRM1 ATP5PO CDC40 TLR3 EEF1A2 HTT RFX7 EFTUD2 AAK1 CYP11B2 JDP2 COL14A1 ALDH5A1 LLGL2 ZCCHC8 SEPHS2 BTBD2 SOX17 FAM89A RYR1 PSORS1C2 NAT14 SCN8A MAGEB2 CBX1 CNIH3 CLIC1 PCDH17 CACNA1A SELENOW P2RY1 TNPO3 HERC5 PAX4 CARD16 FUT1 BPY2 HSPA9 LARGE2 PRSS1 GRIK2 OBSL1 NDOR1 GP9 LMTK3 NEU3 CNNM4 TMEM52B PDGFRL USP43 FOXI1 FBXL7 P4HA2 USP47 HNRNPUL2 STK33 CD58 TBX3 SPDL1 RRN3 BAD GPR32 RAD54B DCX PLPP3 RGL4 KDELR2 CFLAR NR2F1 SEMA3F DHRS3 CEP72 ZEB1 TBC1D15 GARIN4 HSPB7 JSRP1 UCN3 GRN BTNL3 NEUROG1 ARHGEF7 FKBP15 FLT3 FAM222A UCP3 UGT3A1 DDX21 PHF7 GNAI3 EIF3E GDF5 ZIK1 CYP26B1 CA5B UBP1 TP53RK ZNF41 ICE2 ATP6V0C ZNF766 FUCA2 FGF1 NIP7 NDP ZNF337 PDE8A GABRA4 SPINK5 SOX12 NTNG1 ZFP82 KLF9 AGPAT1 CD1A ARL14EP PRPF38A RP2 CABP2 POGZ CTBS FGF6 PNCK FOXL1 DBT CREG2 ALPG NEU4 CPNE7 LRRIQ3 PLCE1 FZD4 CHAC2 MRPS18B WAPL REV3L CRYZ CHERP ZNF570 SYN1 CEP162 TTC21A TEX13A ZNF146 RPL37 FOLR1 ATG4D RET GCM1 RMI1 VCF1 RAB38 SETD6 ADAMTS15 RPAP2 UQCRB HES7 INTS6L ZNF85 DES G6PC3 ATF5 ZNF708 CRIP2 CTTNBP2 CDC42EP5 CCDC85B METTL2B CTHRC1 ZNF91 SWAP70 EIF3H ILF3 HPSE2 DCTN4 KLHL7 SEMA6A CTRC PRKRIP1 TRMT61A ZNF197 FAM110B CLK1 PHLDA1 ARID2 HOXD12 ILKAP GATAD2B TBKBP1 CHST14 RBM12B CHAMP1 LIMS1 STK38L BBOX1 TAF1D DOK1 MICU2 SARM1 CCL21 HSP90AB1 HSPB3 CSF3 AGT CHFR IL26 KDM6B OAZ1 FKRP CASP5 JAK3 PRKAA2 ZNF551 COL4A1 CHRNA4 CCDC93 ZNF37A GGN ATOSA SNRNP200 ZNF320 ENTREP3 NSD1 DRAP1 SOX11 THAP9 PPP5C CDCA2 WDFY3 DCAF7 CDKL2 ZNF345 SMAD4 HSF2 ADAMTS12 CCP110 NR4A1 NXPH2 RTL6 POLR2H SH2B1 GNB3 GUCY1A1 TM4SF19 E2F6 EIF3G ACAD10 CD19 FUT2 STMN3 ARHGAP27 DRD4 CDC42BPB CNTFR VCL ZNF598 PITX3 HDDC3 GSN G2E3 DLST GFOD1 KLRK1 CHRNA10 SMTNL1 ADGRA2 RAB39B MTSS1 INSL4 ANXA5 CD3E THAP10 MEI1 ZKSCAN7 IRF1 ZSCAN25 VAX2 IFITM1 SERP1 CNPPD1 HILPDA UBE2W CYP2R1 RWDD2A CPOX SSX3 ZNF100 GUCY2D UBE2E3 EZH2 FAT3 MUC13 HIPK3 WDR89 HGFAC FNBP4 ZNF471 DNAL4 ERP29 NEMF MLXIP CNBD2 AMPD2 POLR3G KRT4 AKAP4 ZBTB44 CNNM2 SP4 BCAN SEC24B CNTLN FPR3 GFRA2 UBE3D ZNF608 ARK2C PHF21B POC5 TMEM86A HELQ PXN ZNF12 TYSND1 THAP2 KRAS NKAIN2 TNNI1 UNC119 PELP1 TNS4 TMPRSS6 RNF182 ADRA1D GRID2 TGFBRAP1 TMPRSS4 MRAP2 CEBPE NSMAF SLC25A40 FERMT1 ZSCAN5A GABBR1 SLCO2B1 GSE1 PSG2 LRWD1 VMP1 BPTF FIBCD1 TOB1 SLC7A13 HELZ KMT2A KLHDC8B MED17 TBC1D13 LYPD3 CWC27 GPR25 NUDCD3 NOP2 SLC34A3 LTN1 ISM2 STK16 JOSD2 OAF B3GNT5 ARHGDIG RHOC ZNF326 HUWE1 ZDBF2 ARSA NANS YTHDF1 ZBTB37 MPDZ ZNF764 RACGAP1 LYRM1 MYH14 PHF19 FUT6 STIM2 MB21D2 DDB1 TTLL2 BHLHA15 SPEN MAP4K3 GRK1 NUP35 RAPH1 ZNF175 SRSF1 CTPS2 POLD4 RNF11 ZBTB17 PRCC TBR1 FBXO42 PARD6G ARPC4 UBE4B OCIAD2 SYNJ1 MAGEC2 KAT6B PPP3CB DNTT TLE5 TYW1 DQX1 GPN1 ZNF423 CNNM1 ZNF140 RANGAP1 CBX2 HECTD3 MMP17 LYPLA2 ADD3 DOK4 SLC5A1 CCDC15 GTF2A1 COMT ADAM9 MOB3C AKT3 C2CD4B NHEJ1 CACNG1 CHRM2 CHRND CCNDBP1 ACTL7A APOA4 SLC7A1 GPR20 HROB DHRS7C PRAP1 TUBB2B MORN1 CASC3 BLVRB SLC22A17 GALNT13 RFC5 ALDOB IRF5 DHX35 EIF4EBP1 HEY2 C3 NLGN2 CAV2 GNL3L TRIM67 MMADHC MT1E NR2C2AP CCDC9 UBN1 ADNP2 SLC39A6 DDX47 ZNF581 MEN1 CELA2B SLC38A10 SPECC1L FGFR3 SEPSECS NEIL1 R3HDM1 CDIP1 ATP1B2 CLASP1 ZNF646 GCG RABAC1 RCE1 NTRK2 RHAG ZFP37 FLRT3 DELE1 OR1A2 ZBTB34 ZNF195 SYK BRMS1L AGL CHRM4 PNPLA2 XKR4 EMX1 KLK5 ADK PCDHA3 PDCL DNASE1L2 LGALS1 ZMIZ1 BTBD7 HEYL TP53TG5 YTHDF2 CYP17A1 COL4A6 ERH OR8K3 ZNF280D OTUD7B EGFR GRPEL2 KLHL13 RAB11FIP5 FAM178B MSL1 TH ZNF510 FOXP4 CDX4 KRT19 PAQR5 IER5L ORC1 POMT1 CEP192 CCN2 CTCF ADGRE3 GSK3A PHF20L1 CALM3 RBM26 S1PR3 TRIM22 AGR2 ZSWIM8 USH1G SRSF3 PADI3 TRARG1 KCNE1 ZNHIT6 VWA5A ATG12 PHF11 ANGEL2 ATP6V0E2 UHMK1 CD99L2 INTS9 AHCYL2 KRT2 DLK1 HDAC6 LUM TOR2A ZFP36L2 TNFRSF9 CD209 SLC25A36 CD52 OR5M9 CISD2 BCAS4 NDC1 MSX1 SCAMP5 DSTYK RNF126 PLEKHA1 DDIT4L ERF GHRHR RHOXF2B STARD5 GHSR DRD2 UBQLN2 MYH13 ANKRD10 DOC2B CEP44 KIF22 MYSM1 SARDH VPS72 APBB1IP DLG1 OXCT1 SETD4 UBE2G2 ZNF57 ZNF207 REST ATP6V1B1 KIF1B SOX18 PATZ1 RXRB ARHGAP42 RRAGD WNT3 PLEKHN1 RNF169 RUNX1 LONP2 GUCY2C PHF20 NOL8 KPTN CEBPZ ELAVL2 FCER2 INTS7 MINK1 PHACTR1 DEFA6 ARHGEF12 B4GALNT3 LRRC32 DCAF5 SENP5 H3-4 INTS3 RFX1 ZNF446 ZNF45 CSF2 PIAS4 FEM1B ZNF567 WASF1 ZNF30 GRM2 PIGG SEMA6C PLK1 CACNA1H CDH15 NBN KLHL40 ATP2A2 NUDC MPHOSPH10 CFAP410 BORCS6 CTNNB1 RAI1 NUP188 IKBKG CLCNKB NDRG2 MS4A2 ARHGAP45 SLTM SENP3 OR6V1 CNOT3 STAG2 NADK ETS1 FCAR SCNN1A NPPC OR10C1 KLC1 RBM15 MID1 EPRS1 HIPK2 GP2 RPN2 CLEC5A RPS24 THEMIS2 KCNB1 SCAMP4 AKAP8L HNRNPA0 OBI1 TLK2 RALGAPB UBTF PKP3 PAPOLG USP4 IL6ST ZNF285 PPP4R2 ZNF793 DCUN1D2 SLURP1 SMC5 ECPAS NADK2 PAX7 ZNF709 ZHX2 KPNA4 ZNF747 TUBE1 RDH10 SLC1A5 PTGER1 ZBED4 LRRC37B GOLGA8A FGF18 PTPN12 CCDC8 RBMXL2 UIMC1 KAT2A RAB5B FBXO11 PCNX2 CRACR2A ANKFN1 NANOGP8 HEXIM2 SPAG9 CPSF4 BLCAP ZNF300 LY9 GABRR2 PNPLA6 SPATA32 SMC3
